Gene lists read by software from the paper's tables and supplementary files (Rummagene). Names were converted to human gene symbols, whatever the organism studied; row order is not kept.

Genes (16): E2F1, EGR1, GTF3A, LTF, MYOD1, NFKB1, NRF1, PAX5, SMAD2, SP1, SP3, SREBF1, TF, TP53, ZEB1, ZNF263
Column: 12864_2017_3617_MOESM2_ESM.xlsx-Table_S8-Unnamed_5

Genes (9): EGR1, ELK1, HIF1A, NEUROD1, NFKB1, PAX5, SP1, SREBF1, TF
Column: 12864_2017_3617_MOESM2_ESM.xlsx-Table_S9-Unnamed_5

Paper: PMC5353786
